Paper: PMC9528698 (part 36 of 51)
Source: Rummagene, which extracts columns of genes from supplementary tables. Genes are given as human symbols even where the study used another organism, and not in the table's order.

Column: NIHMS1835045-supplement-Supp_table_19.xlsx-LMNA_control-Gene
Genes (346): ABLIM1, ACSF2, ACSL1, ADAM10, ADAMTS3, ADAMTSL1, ADCY2, ADRA1B, AFF1, AFF3, AGMO, AKT3, AMOTL1, ANKRD29, ANKS1B, APBB2, ARHGAP10, ARHGAP21, ARHGAP26, ARHGEF26, ARHGEF7, ARID1B, ARL15, ASAP1, ASAP2, ATL1, ATOH8, ATOSA, ATP10A, ATP10D, ATP2C1, ATP9A, B3GALNT2, BACH2, BBS4, BCL2L11, BCL7A, BMP4, BTBD8, CA8, CADPS2, CARMIL1, CBLN1, CCDC171, CCDC68, CCND1, CCND3, CDH2, CDH20, CDKL1, CENPE, CERS6, CHAD, CHST3, CHST7, CLMN, CNKSR3, COL13A1, COL21A1, COL4A3, COL4A4, COL6A6, COLEC12, CPEB3, CRACD, CRADD, CRIM1, CRISPLD1, CTDSPL, CUL4B, CYP19A1, DAPK1, DCDC2C, DENND1A, DENND4C, DGKH, DHX40, DMKN, DOCK11, DOCK5, DOCK9, DYNC1I1, DYNC2LI1, ECHDC2, EEF2K, EFHD1, EGFR, ELF1, ELP2, ENOX2, EPS15, EZH1, FAM117B, FBXL2, FBXL20, FBXL4, FBXO42, FCHO2, FCHSD2, FGD4, FGFR1OP2, FIGN, FMNL2, FNIP2, FOXN2, FOXO1, FOXO3, FOXP1, GAB1, GATA6, GLDN, GMCL1, GNAI1, GNB5, GPCPD1, GPI, GPM6B, GRB10, GREB1, GSDME, HACE1, HBB, HEG1, HES4, HEY1, HMGCLL1, HS3ST1, HS3ST4, HTR4, IGF1R, IGFBP2, IL16, IL1RAPL1, IMPA1, INPP4A, INPP5A, INSR, IQGAP2, IRS2, ITGA1, ITGA10, ITGB8, JAK2, JCAD, JMY, KALRN, KANK1, KCNC4, KCNMB4, KCNQ3, KCNQ5, KCTD9, KDM3A, KIF13A, KIF13B, KIF5C, KITLG, KLF12, KLF7, LAMA3, LAMB1, LGR5, LIN7A, MALRD1, MAMDC2, MAP1B, MAP2, MAP3K3, MAP4K3, MAP4K5, MASP1, MBNL3, MBOAT2, MED13L, MEGF6, MEOX2, MLLT3, MOB3B, MRTFA, MTMR4, MTSS1, MTUS1, MYO9A, N4BP2L1, NAALADL2, NADK, NAP1L1, NBPF9, NCOA2, NCOA3, NEO1, NHSL1, NIBAN1, NKAIN3, NOSTRIN, NPPB, NRXN3, NWD1, OGA, OSBPL9, PACSIN2, PAPLN, PARD3B, PAWR, PDGFA, PDS5A, PDZD2, PDZRN4, PER1, PHACTR1, PHLPP1, PI16, PIK3CA, PIWIL4, PLB1, PLEKHA1, PLEKHH2, PLXDC2, PLXNA2, PNPLA7, POC1B, PPM1B, PPP1CB, PPP6R3, PRICKLE2, PRIMA1, PRKCE, PRKD3, PRKX, PRR16, PRTG, PTPDC1, PTPN13, PTPN21, PTPN9, PTPRG, RAB8B, RABEP1, RADIL, RAI2, RANBP17, RANBP9, RAP1A, RAPGEF2, RAPGEF5, RASA2, RASAL2, RB1CC1, RBPMS, REPS1, RERE, RGCC, RGN, RGS11, RHOBTB3, RIMKLB, RNF115, RNF144A, RNF217, RNF38, ROR1, RPS6KA5, RYR3, SCAF8, SERTAD2, SESN3, SETDB2, SGIP1, SHISA6, SHROOM3, SLC15A2, SLC22A15, SLC25A45, SLC44A1, SLX4IP, SMCHD1, SNCAIP, SORBS1, SORBS3, SORT1, SOS2, SOX13, SPIN1, SPINK13, SPRED2, SRGAP2, SSX2IP, STAG2, STIM1, STK17B, STK39, SUB1, SUSD4, SWAP70, SWT1, SYNPO2, SYTL4, TAF4B, TDRD10, TFDP2, THSD4, TIPARP, TM7SF3, TMEM131L, TMEM132C, TMEM144, TMEM164, TMEM50B, TNRC6B, TOR1AIP1, TPD52L1, TRMT1L, TTC21A, TUB, UACA, UBAP2, ULK2, UNC13B, USP54, UTRN, VAV3, VIPR2, WARS2, WASF2, WDFY2, WDR19, WDR48, WDTC1, WEE1, WNK3, XG, XPO1, YPEL1, ZBTB20, ZFAND5, ZFR, ZMAT1, ZNF235, ZNF263, ZNF274, ZNF345, ZNF385D, ZNF438, ZNF546, ZNF793, ZNF804B

Column: NIHMS1835045-supplement-Supp_table_19.xlsx-PKP2_control-Gene
Genes (48): ADRA1B, AFF1, AGMO, AKT3, ARHGEF26, ARL15, ATP10D, BMP4, CARMIL1, CCND3, CRACD, CRIM1, DAPK1, DOCK9, EFHD1, ENOX2, FBXL20, FCHSD2, FGD4, FMNL2, FOXO3, GALNT13, GLDN, GREB1, ITGA1, KIF13B, KIF5C, KITLG, KLF12, MED13L, MEOX2, MTSS1, PDZD2, PIK3CA, PTPN13, RAB8B, RAPGEF5, REPS1, RND3, RNF115, SESN3, SHISA6, SLC44A1, SLITRK4, SORT1, SPRED2, STK17B, XG

Column: NIHMS1835045-supplement-Supp_table_19.xlsx-PVneg_control-Gene
Genes (82): ADRA1B, AFF3, AGMO, ARHGAP10, ARHGEF26, ARHGEF6, ARL15, ATP10D, BICRAL, BMP5, CARMIL1, CATSPERG, CCND3, CDK15, CLMP, CNBD1, CRACD, CSMD1, CSRNP3, CTDSPL, DOCK9, EEF2K, EFHD1, ENOX2, EPHA3, FBXL20, FBXO42, FCHSD2, FOXO3, GPR137B, INO80D, ITGB8, KIF13B, KIF5C, KLF12, LAMB1, LIN7A, MED13L, MEOX2, MIB1, MTUS1, NHSL1, NIBAN1, PACSIN2, PDZD2, PGPEP1, PIK3CB, PLXNA2, PRKX, PRTG, PTPN13, PTPN9, RAPGEF5, REPS1, RNF115, ROR1, SEZ6L, SGIP1, SGK3, SHROOM3, SLC27A6, SLC44A1, SORT1, SPECC1, SPRED2, STIM1, STK17B, STOX2, SULF1, SYNPO2, TAFA5, TBC1D19, THSD4, TMEM132C, TOP6BL, TPD52L1, USP54, VAV3, XG, ZMAT1, ZNF263, ZNF44

Column: NIHMS1835045-supplement-Supp_table_19.xlsx-RBM20_control-Gene
Genes (37): AFF3, AGMO, AKT3, ARHGEF26, ATP10D, CCND3, CRACD, CRIM1, CSRNP3, DOCK9, FCHSD2, FGD4, GNAI1, IQGAP2, ITGA1, KIF13B, MALRD1, MEOX2, MTUS1, MYEF2, NDST4, NPPB, NRXN3, PLEKHH2, PRR16, PTPN13, RAPGEF5, RGS11, RNF115, SESN3, SEZ6L, SGIP1, SLC46A3, SORT1, STK17B, ZMAT1, ZPLD1

Column: NIHMS1835045-supplement-Supp_table_19.xlsx-TTN_control-Gene
Genes (575): ABCA3, ABCG2, ABLIM1, ABLIM3, ABO, ACSL1, ACSS3, ACTA1, ADAM10, ADAMTS5, ADAMTS8, ADCY2, ADD3, ADGRD1, ADRA1B, AFAP1L2, AFF1, AFF3, AGMO, AGO4, AGPS, AJAP1, AKAP13, AKAP6, AKT3, ALDH5A1, AMOTL1, ANKFY1, ANKRD10, ANKRD28, ANKRD29, ANOS1, ANXA4, AOPEP, AP4B1, APAF1, APBB2, APPL2, ARHGAP10, ARHGAP12, ARHGAP21, ARHGAP22, ARHGAP26, ARHGEF26, ARHGEF28, ARHGEF6, ARHGEF7, ARID4A, ARL15, ARMC2, ASAP1, ASAP2, ASCC3, ATF7IP, ATL1, ATOSA, ATP10A, ATP10D, ATP2C1, ATP9A, AUH, BACH2, BBS2, BCL2L11, BCL7A, BEND7, BICRAL, BMP4, BMP6, BNIP3L, BTBD8, C2CD5, C5, CADPS2, CAMK2B, CARMIL1, CCDC102B, CCDC171, CCDC28A, CCDC30, CCDC68, CCDC7, CCND1, CCND3, CCNG2, CCSAP, CDC42BPA, CDH13, CDH2, CDK15, CDKL1, CENPC, CEP290, CERS6, CFAP70, CFH, CHD6, CHN1, CHST7, CILK1, CLASP1, CLMN, CLMP, CLYBL, CMYA5, CNBD1, CNKSR3, CNTRL, COBLL1, COL8A1, COLEC12, COLGALT2, CORIN, CPEB3, CPED1, CRACD, CRADD, CREBRF, CRELD1, CRIM1, CRISPLD1, CRPPA, CSRNP3, CTDSPL, CUL4B, CXCL13, CYP19A1, DAPK1, DCAF6, DCBLD2, DCDC2C, DDX60, DENND1A, DENND4C, DENND5B, DERA, DGKH, DIPK1C, DMTF1, DOCK11, DOCK5, DOCK9, DOK5, DPYD, DST, DTX4, DYNC2H1, DYNC2LI1, DZANK1, ECHDC2, EEF2K, EEIG2, EFHD1, EFR3A, EGFR, ELAPOR2, ELF1, ELP1, ELP2, ELP4, ENOX1, ENOX2, ENTREP1, EPHA3, ERGIC1, ETV5, EVI5, EXT1, EZH1, F2R, FAM117B, FAM13A, FAM174B, FAM9B, FAXDC2, FBXL20, FBXL4, FBXO32, FBXO38, FBXO42, FCHO2, FCHSD2, FGD4, FGF14, FGFR1OP2, FIGN, FMNL2, FMO3, FNIP2, FOXN2, FOXN3, FOXO3, FOXP1, FRYL, FRZB, FSD1L, GAB1, GALNT13, GALNT7, GALR1, GATA6, GLDN, GLI3, GLIS1, GLT8D2, GLYATL2, GMCL1, GNAI1, GNB4, GNB5, GOLM1, GPI, GPLD1, GPM6B, GPR137B, GPRASP1, GRAMD1C, GRB10, GREB1, GSAP, GSDME, HACE1, HDX, HEG1, HERC1, HERC3, HEY1, HMGCLL1, HPGD, HPS3, HS3ST1, HS3ST3A1, HS3ST3B1, HTR4, HYCC1, IGF1R, IGFBP2, IL16, IL1RAPL1, IMPA1, INPP4A, INPP5A, IPO11, IQGAP2, IRS1, IRS2, ITGA1, ITGA10, ITGB5, ITGB8, JAK1, JAK2, JCAD, JMY, KALRN, KANK1, KAT2B, KAT6B, KBTBD12, KCNMA1, KCNMB4, KCNQ3, KCTD3, KCTD8, KCTD9, KDM3A, KIAA0586, KIF13A, KIF13B, KIF5C, KIRREL3, KITLG, KLF12, KLF3, KLF7, KLHL24, KLHL29, KLHL3, LAMB1, LDLRAD3, LEPR, LGR5, LIN7A, LIPH, LMO7, LRBA, LRCH1, LRMDA, LRRC17, LRRC3B, LRRK2, MALRD1, MAMDC2, MAP1B, MAP2, MAP3K3, MAP3K5, MAP4K3, MAP4K5, MAPK8, MASP1, MBNL3, MBOAT2, MCF2L2, MED13L, MEOX2, METTL4, MFAP5, MIPEP, MIS18BP1, MLLT3, MME, MOB3B, MOXD1, MTMR12, MTMR14, MTSS1, MTUS1, MUSK, MXI1, MYEF2, MYO9A, N4BP2L1, NAALADL2, NAP1L1, NBEA, NBEAL1, NBPF12, NCKAP5, NCKIPSD, NCOA2, NDC80, NDST4, NDUFAF6, NEDD4, NEO1, NHSL1, NIBAN1, NOX4, NPAS3, NPDC1, NPPB, NRG3, NRXN3, NUBPL, NWD1, OGA, OMD, P2RY1, PAG1, PALM2AKAP2, PAM, PAPLN, PCM1, PCMTD2, PCOLCE2, PCSK6, PDE7B, PDGFA, PDGFD, PDS5A, PDZD2, PEAK1, PELI1, PGR, PHACTR1, PHF21B, PHKA1, PI16, PIGZ, PIK3CA, PINK1, PIWIL4, PKN2, PLAGL1, PLB1, PLCB4, PLEKHA1, PLEKHA2, PLEKHH2, PLSCR4, PLXDC2, PLXNA2, PNPLA7, POC1B, PPM1B, PPM1K, PPP1CB, PPP1R9A, PPP2R2B, PPP6R3, PREX2, PRKCE, PRKCH, PRKD3, PRKX, PRR16, PRTG, PTBP2, PTPDC1, PTPN13, PTPN21, PTPN3, PTPN9, PTPRG, PTPRM, QPCT, RAB8B, RABEP1, RAD52, RADIL, RANBP17, RANBP9, RAP1GDS1, RAPGEF2, RAPGEF5, RARB, RASA2, RASAL2, RB1CC1, RCSD1, REPS1, RERE, RETREG1, RETREG3, RFTN2, RFX3, RGCC, RGL1, RGS11, RHOBTB3, RIMKLB, RMND5A, RNF115, RNF130, RNF144A, RNF150, ROR1, RPH3AL, RPS6KA5, RYR3, SAMD5, SCN7A, SCUBE2, SESN1, SESN3, SETDB2, SEZ6L, SFRP4, SFXN4, SGIP1, SGK3, SHISA6, SHROOM3, SLC10A6, SLC22A15, SLC25A45, SLC28A2, SLC43A1, SLC44A1, SLC44A5, SLC46A3, SLC4A8, SLX4IP, SMC6, SMCHD1, SMS, SNCAIP, SORBS1, SORCS1, SORT1, SOS2, SOX13, SP110, SPATA18, SPECC1, SPINK13, SPOPL, SPPL3, SPRED2, SSX2IP, ST8SIA4, STAG2, STIM1, STK17B, STK38, STK39, STRN, STX7, SUB1, SULF1, SULT1C4, SUPT3H, SUSD4, SWAP70, SWT1, SYNPO2, SYTL4, TAMM41, TBC1D1, TBC1D32, TBX15, TCP11L1, TCP11L2, TESPA1, TFDP2, TGFB2, THBS4, THSD4, TIPARP, TLL2, TM7SF3, TMEM131L, TMEM132C, TMEM144, TMEM164, TMEM204, TMEM50B, TMEM71, TNRC6B, TNS3, TOP6BL, TP53INP1, TPCN1, TPD52L1, TRIO, TRMT1L, TRPC1, TSC22D3, TTC39B, UACA, UBALD2, UNC13B, UNKL, USP53, USP54, UTRN, VIPR2, WARS2, WASF2, WASL, WDFY2, WDR19, WDR48, WDR90, WDTC1, WIPI1, XG, XPO1, YPEL1, ZBTB20, ZFHX3, ZFR, ZMAT1, ZNF208, ZNF234, ZNF235, ZNF263, ZNF280D, ZNF365, ZNF382, ZNF385D, ZNF418, ZNF420, ZNF438, ZNF471, ZNF528, ZNF577, ZNF608, ZNF610, ZNF704, ZNF714, ZNF83, ZNF844, ZPLD1

Column: NIHMS1835045-supplement-Supp_table_51_3.xlsx-PKP2_control-Gene
Genes (10): ARRDC3, CCL3, CCL4, CELF2, IL12RB2, KLRD1, KLRF1, RIPOR2, TAFA1, TAGAP

Column: NIHMS1835045-supplement-Supp_table_35_1.xlsx-LMNA_control-Gene
Caption: (Figs. 3D, S19-21, Table S29). Shared DEGs occurred across all and between genotypes (Table S30-**35**)
Genes (102): ACACB, ADIPOR2, AKAP12, APOLD1, ARRDC2, B4GALT1, BAIAP2, CCND3, COL25A1, COL8A1, CORO2B, CPAMD8, CSRNP1, CYP4B1, CYRIA, DDIT4, DLL1, EGFR, ELL2, EMP1, EPB41L5, ESYT2, F2RL3, FAM227A, FGFR1, FKBP5, FLT1, FOXO3, FUCA1, GINS2, GSN, HBB, HES1, HPCAL1, HYAL1, HYAL2, IGSF9B, IL16, IRAK3, ITGA10, JDP2, KLF12, KLF9, LGALS4, LNX1, LPL, LRRTM2, MBOAT1, ME3, MKNK2, MMP28, MT1E, MT1M, MT1X, MT2A, NEDD9, NPPA, NPPB, NR4A1, NR4A2, PDE2A, PELI2, PER1, PLVAP, PNMT, PRKAR2A, PRSS23, PTPN18, PTPN5, PTPRT, RNF115, RPGR, RYBP, SAP25, SH3BGRL2, SH3RF3, SLC25A29, SLC25A33, SLC4A7, SP6, SPRED2, SRGN, STC1, SYN2, SYN3, TACC1, TAMALIN, TIMP3, TMEM132C, TMEM178B, TMEM233, TPK1, TSC22D3, WNK1, WNT9A, WNT9B, ZBTB16, ZDHHC11B, ZNF124, ZNF324, ZNF598, ZNF750

Column: NIHMS1835045-supplement-Supp_table_35_1.xlsx-PKP2_control-Gene
Caption: (Figs. 3D, S19-21, Table S29). Shared DEGs occurred across all and between genotypes (Table S30-**35**)
Genes (104): ACACB, ACSM1, ADGRG6, ADIPOR2, AKAP12, AKT3, ALDH6A1, ARHGAP20, ARRDC2, B4GALT1, BIRC3, BTG2, C7, CCDC17, CCL4, CCND3, CD83, CDA, COL21A1, COL25A1, COL8A1, CSRNP1, CX3CL1, CXCL1, CXCL2, CXCL3, CXCL8, DDIT4, DLGAP1, DSCC1, EDN1, EGFR, ELOVL7, EMP1, EPHA4, ESRP1, ESYT2, FAM184B, FAM9C, FKBP5, FOS, FOSB, FOXO3, GPIHBP1, GSN, HBA2, HBB, HLF, ICAM1, IRAK3, ITGA10, ITGA5, ITPKC, KCTD16, KLF2, KLF9, LIFR, LRRC1, LYST, MAOA, MMRN1, MORN1, MT1A, MT1E, MT1M, MT1X, MT2A, MTUS1, NBPF20, NCOA3, NETO1, NR4A1, NUDT16, PDE2A, PELI2, PKHD1L1, PLCXD3, POSTN, PRDM6, PYCR1, QRFPR, RNF115, RPGR, RYBP, SERPINE1, SH3BGRL2, SLC25A29, SLC44A5, SLC4A7, SNTG2, SRPX, STC1, TACC1, TCTN1, TFCP2L1, TIPARP, TM6SF1, TMEM178B, TNFAIP3, TSC22D3, VCAM1, YPEL3, ZBTB16, ZFP36

Column: NIHMS1835045-supplement-Supp_table_35_1.xlsx-RBM20_control-Gene
Caption: (Figs. 3D, S19-21, Table S29). Shared DEGs occurred across all and between genotypes (Table S30-**35**)
Genes (35): CENPU, COL25A1, COL8A1, CSRNP1, DDIT4, FKBP5, FOS, HBA2, HBB, HLA-DRB5, HYAL2, IL18R1, LIFR, MMP28, MT1A, MT1E, MT1M, MT1X, MT2A, NBPF20, NNAT, NUDT16, PELI2, PNMT, POSTN, PTPRT, RNF115, SEMA4G, SYN2, SYN3, TIPARP, TMEM204, ZDHHC11B, ZNF232, ZNF665

Column: NIHMS1835045-supplement-Supp_table_35_1.xlsx-TTN_control-Gene
Caption: (Figs. 3D, S19-21, Table S29). Shared DEGs occurred across all and between genotypes (Table S30-**35**)
Genes (77): ACACB, ACKR3, ARRDC2, BAIAP2, CCDC17, CCDC68, CCND3, COL25A1, COL8A1, CPAMD8, CSDC2, CSRNP1, DDIT4, DOCK5, DSCAML1, EGFR, EPB41L5, ESYT2, F2RL3, FGFR1, FKBP5, FLT1, GRIN2B, HLA-DRB5, HYAL1, HYAL2, IGSF9B, IP6K2, IRAK3, ITGA10, ITGA5, KCTD16, KLF12, KLF9, LIFR, LPL, ME3, MMP28, MT1E, MT1M, MT2A, MTUS1, NBPF20, NPPA, NPPB, OTUD7A, PDE2A, PDK4, PELI2, PER1, PLCXD3, POSTN, PRSS23, PTPRT, RNF115, SCUBE1, SEMA4G, SH3RF3, SLC15A2, SLC25A29, SLC4A7, STC1, SYN3, TACC1, TAMALIN, TCTN1, TIPARP, TMEM178B, TMEM233, TRABD2A, TSC22D3, UNC13B, WNK1, WNT9A, ZBTB16, ZBTB8A, ZDHHC11B

Column: NIHMS1835045-supplement-Supp_table_12_3.xlsx-LMNA_control-Gene
Genes (570): AAGAB, ABAT, ABCA9, ABCG2, ABHD2, ABTB2, ACSL4, ACSM6, ACSS3, ADAMTSL1, ADGRF4, ADGRG7, ADGRL3, AHCY, AKTIP, ALAD, ALCAM, ALDH1A2, ALDH6A1, ALDOB, ALG13, AMPH, ANKRD42, ANKRD45, ANTXR2, ANXA11, APPL2, AQP9, ARFGEF3, ARHGAP24, ARHGAP26, ARHGDIG, ARL13B, ARMC8, ARRDC3, ASIP, ATAD2, ATOSA, ATP13A3, ATP2C1, ATRNL1, ATXN7L1, AXIN2, B3GALNT2, B3GALT5, BABAM2, BACH2, BAIAP2, BBOF1, BBX, BCL2, BCL2L1, BEX1, BICD1, BIRC3, BLMH, BLZF1, BRD8, BRSK1, BTBD8, BTBD9, C11orf65, C14orf132, C1QTNF7, C1orf21, C4BPA, C5AR1, C5orf46, C6, C6orf62, CALD1, CAMLG, CAPN9, CASD1, CASP5, CAT, CBFB, CC2D2A, CCDC181, CCDC6, CCDC93, CDC37L1, CDHR3, CDK19, CDKL5, CEP350, CERS6, CES4A, CFAP221, CFAP36, CFAP58, CFAP61, CFAP69, CFAP70, CHD1L, CHMP4B, CHST3, CHST7, CLEC16A, CLEC20A, CLHC1, CLTCL1, CNGB1, COL16A1, COL23A1, COL28A1, COLQ, COTL1, CPEB4, CPED1, CRACR2A, CRB1, CREB5, CRIM1, CSDC2, CSGALNACT2, CSPG4, CTTN, CYLD, DCBLD2, DDR2, DGKG, DHRS3, DHX15, DIAPH1, DIP2B, DLG1, DNAI1, DOCK1, DOCK5, DPYSL2, DUSP15, DYNC1I1, DYNC2LI1, DZIP1, DZIP3, ECE1, ECHDC3, EDA2R, EDDM13, EDEM1, EDNRA, EEF1A1, EFCAB6, EFNA5, EHHADH, EIF2AK3, ELF1, ELOVL6, ENAH, EPAS1, EPB41L4B, EPHA7, EPN1, ERC2, ERN1, ETV5, EVA1C, EXOC6, FAM135A, FAM13C, FAM161A, FAM169A, FAM186A, FAM194C, FAM204A, FAM219A, FAM227A, FAM47E-STBD1, FAM78B, FBXO42, FEZ2, FGD4, FHIP1B, FKBP5, FLACC1, FLG, FNDC3B, FOXO1, FOXO3, FOXP2, FRMD4B, FSTL3, FUBP3, GABPB2, GALNT2, GAS2L1, GBF1, GCNA, GDAP1L1, GEMIN8, GEN1, GFOD1, GK, GK5, GLRB, GLS2, GPHN, GPR137C, GPR173, GREB1L, GRIA3, GRK3, GRK4, GSDMB, GSTO2, GTF2IRD1, GTPBP2, GXYLT1, HACL1, HBA1, HBA2, HBB, HBP1, HDAC4, HDAC7, HEG1, HEPH, HIPK2, HLA-DMA, HSD17B11, HSD17B4, HSPA4L, HSPG2, HSPH1, HYAL4, ICA1L, IFT43, IFT54, IGF1R, IGF2R, IGFBP2, IL6ST, ILDR2, INO80E, INPP4B, INSR, INTS3, IP6K3, IPO11, ITPR2, JAK1, JAK2, JARID2, KATNIP, KCNAB2, KCNK1, KCNMB2, KCTD18, KIAA0825, KIAA1217, KIFAP3, KLF15, KLF9, KLHL3, KLHL36, KPNA3, KRABD3, LANCL1, LDLRAD4, LEPR, LIMA1, LIN7A, LMOD1, LONRF1, LPIN1, LRIG1, LRRC1, LRRC8A, LRRCC1, LTBP1, MAGI2, MAP1B, MAP2, MAP2K5, MAP6, MAST4, MATN2, MBNL1, MBOAT2, MED23, METTL6, MFAP3, MKLN1, MKNK1, MKNK2, MLLT3, MMP24OS, MPP4, MSH4, MSS51, MT-CO1, MT-CO3, MT-CYB, MT-ND4L, MT-ND5, MTCL1, MTM1, MTMR14, MTURN, MTUS1, MYH11, MYLK, MYO18B, MYO6, NAAA, NAIP, NAV2, NCKIPSD, NCR3LG1, NEDD9, NEK3, NEU3, NEURL1B, NF2, NFASC, NFATC2, NFKBIA, NID2, NME5, NNMT, NOSTRIN, NOVA1, NPHP4, NPPA, NPPB, NSDHL, NUP62CL, NXPE3, OGDHL, OSBPL11, OSBPL1A, OSBPL6, OXCT1, P3H2, PAFAH2, PAK1, PAK2, PALM2AKAP2, PAPLN, PARD3B, PARVA, PCBP4, PCDH9, PDCD4, PDE3B, PDE7A, PDLIM1, PDZD2, PEBP4, PGAP2, PHF21B, PHLDA1, PHYHD1, PIK3C3, PIK3CB, PIK3IP1, PIK3R1, PIP4K2A, PITX3, PKD2, PLCE1, PLEKHA2, PLEKHM1, PNCK, PNMT, PNPLA2, POGLUT1, PPARA, PPEF1, PPM1B, PPM1E, PPP2CB, PPP2R2B, PPP2R3C, PREP, PRICKLE2, PRIMPOL, PRKCE, PRKG1, PROS1, PRRX1, PRXL2A, PSMA1, PSMD8, PSME4, PTCHD4, PTH1R, PTPN1, PTPN11, PTPN14, PTPRM, QSOX1, RAD51B, RAI2, RANBP17, RAPGEF3, RASAL2, RASD1, RBL2, RBMS3, RBPMS, RCL1, RECK, RERGL, RGS11, RHOBTB1, RIDA, RIMOC1, RMDN2, RND3, RNF146, RNF217, ROCK2, ROR1, RORA, RPGR, RPS6KA2, RRAS2, RTN4, RYBP, SAMD12, SAMHD1, SCGB3A2, SCRG1, SDSL, SERPINB6, SETBP1, SETD6, SFRP5, SGCE, SH3RF3, SHC4, SHOC1, SHQ1, SLAIN2, SLBP, SLC16A9, SLC1A3, SLC22A5, SLC25A27, SLC25A48, SLC28A2, SLC43A2, SLC44A1, SLC48A1, SLC4A7, SLC66A2, SLC6A6, SLC7A2, SLC7A8, SLC9A7, SLCO1C1, SLK, SLX4IP, SMAD1, SMAD4, SMAD6, SMAD9, SMC6, SMOC2, SNCA, SOBP, SOCS1, SORT1, SOS1, SOS2, SPATA6L, SPDYA, SPEF2, SPIN1, SPINK1, SPMIP6, SPOCK1, SPON1, SPRED2, SRCIN1, SRGAP2C, STAT4, STRBP, STX2, SUN2, SVIL, SYNE2, TAB3, TASP1, TBC1D1, TBC1D8, TBCE, TBPL1, TCTN1, TDRD9, TECTA, TELO2, TENM3, TENT2, TFB2M, TFDP2, TGFB2, THNSL2, TM6SF2, TMEM164, TMEM232, TMEM245, TMEM260, TMEM43, TMEM71, TMPRSS9, TMTC1, TMX4, TPM3, TPRG1, TPST1, TRNP1, TRPC1, TSC22D2, TSPYL2, TTC39C, TTLL7, TUBE1, TXNL4B, UACA, UBOX5, UBR4, UCK2, UCN, UGGT2, ULK1, UNC80, URB1, USP53, USP6NL, UST, VCL, VPS41, VSTM2L, VWA5B1, WASF3, WASHC2A, WDR35, WNT9A, XPC, XPO1, XPO7, XPR1, YAF2, YBX3, YPEL3, YWHAG, ZBTB16, ZDHHC14, ZDHHC9, ZMAT1, ZMIZ1, ZNF106, ZNF189, ZNF341, ZNF404, ZNF423, ZNF441, ZNF516, ZNF518A, ZNF678, ZNF701, ZNF727, ZNF736, ZNF821, ZNF827, ZNF844, ZSCAN5A

Column: NIHMS1835045-supplement-Supp_table_12_3.xlsx-PKP2_control-Gene
Genes (223): ABAT, ACSM2A, ACSM2B, ACSS3, ADGRL3, AKTIP, ANTXR2, APC, APPL2, ARHGAP24, ARHGAP26, ARL13B, ASCC3, ASIP, ATAD2, ATOSA, ATP2C1, ATRNL1, BCL2, C14orf132, C1orf21, C5AR1, C5orf46, C6, C6orf62, C9orf85, CASP4, CBFB, CCDC6, CCDC93, CCL4, CDHR3, CDKL5, CEP350, CLSTN2, CNIH3, COTL1, COX10, CPEB4, CPNE8, CRB1, CREBRF, CRIM1, CUX2, DHRS3, DLGAP1, DMAC2L, DOCK5, DPYSL2, DYNC2LI1, EDA2R, EDNRA, EFCAB6, EFCAB7, EIF4EBP2, EPB41L4B, FAM135A, FAM13C, FASTKD1, FBXO42, FEZ2, FGD4, FKBP5, FNDC3B, FNIP2, FOXO1, FOXO3, FRRS1, GALK2, GBF1, GEN1, GK, GPCPD1, GPR173, GREB1L, GRK3, HBA2, HBP1, HEG1, HLF, HYAL4, ICA1L, IGF2R, IL31RA, INSR, JAK2, JARID2, KCNAB2, KLHL36, KRABD3, LDLRAD4, LEPR, LIN7A, LNPEP, LRP2, LRRC1, MAGI2, MAP2, MAP3K7CL, MBNL1, MBOAT2, MED12L, METTL6, MFAP3, MKLN1, MMP24OS, MTM1, MTMR14, MTUS1, NAAA, NEURL1B, NFE2L1, NME5, NXPE3, OSBPL11, OSBPL1A, OSBPL6, PAH, PAK1, PARVA, PCDH9, PDCD4, PDE3B, PDE7A, PDLIM1, PDZD2, PGAP2, PHYHD1, PIK3R1, PKD2, PLCE1, PLD1, PPARA, PPM1B, PPM1E, PROS1, PRSS23, PTH2R, PTPN1, PTPN14, PTPN3, PTPRM, PWWP3B, RANBP17, RASAL2, RERE, RERGL, RHBDL2, RHOBTB1, RIDA, RNF146, RORA, RPGR, RPS6KA2, RRAS2, SAMD12, SCGB3A2, SESN1, SHC4, SHOC1, SHROOM3, SLBP, SLC16A9, SLC17A1, SLC1A3, SLC25A12, SLC25A30, SLC2A12, SLC66A2, SLC7A8, SLITRK4, SMC6, SMIM8, SOCS1, SORT1, SOS1, SOS2, SOX6, SPEF2, SPINK1, SRSF6, ST8SIA5, STK33, TANC2, TBC1D1, TBC1D8, TBCE, TDRD9, TENT2, TFDP2, TMEM164, TMEM71, TMTC1, TRPC1, TRUB1, TTC27, TTC39C, TTLL7, UNC79, UNC80, USP40, USP53, UST, VCL, WDR31, WDR72, WNT9A, XPO1, XPR1, YAF2, YBX3, ZBTB16, ZCCHC7, ZNF106, ZNF189, ZNF208, ZNF438, ZNF518A, ZNF578, ZNF727, ZNF827, ZNF844, ZSCAN5A

Column: NIHMS1835045-supplement-Supp_table_12_3.xlsx-PVneg_control-Gene
Genes (108): ABCG2, ABTB2, ADGRL3, ANTXR2, ARHGAP26, ATAD2, B3GALT5, BCL2, BTBD9, C14orf132, C1orf21, C5AR1, C6orf62, CBFB, CLSTN2, CLTCL1, COG7, COMMD1, CPEB3, CREB5, CRIM1, DHRS3, DOCK5, DPYSL2, EXT1, FAM13C, FAXDC2, FBXO42, FGD4, FKBP5, FNDC3B, FOXO3, GABPB2, GAS7, GLG1, GREB1L, GRK3, GSDMB, ICA1L, IGFBP2, INPP4B, INSR, KATNIP, KLHL36, KPNA3, MAP2, MATN2, MLLT3, MTCL1, NAAA, NME5, NPPB, OSBPL1A, P3H2, PCDH9, PDE3B, PGAP2, PHF21B, PIK3CB, PIP4K2A, PKD2, PLCE1, PLEKHA2, PLPP1, PPM1B, PPP2R3C, PROM1, PROS1, PTPN14, RANBP17, RNF146, RORA, RPGR, RPS6KA2, RRAS2, SCGB3A2, SHC4, SHQ1, SNCA, SOBP, SOCS7, SPATA6L, SPIN1, SPINK1, ST8SIA5, STAT4, TAFA5, TBC1D8, TMEM164, TMEM71, TMTC1, TSLIG1, TTC28, TTC39C, USP53, VCL, XPO1, XPR1, YWHAE, ZBTB16, ZCCHC7, ZDHHC14, ZMAT1, ZNF518A, ZNF701, ZNF736, ZNF844, ZYG11B

Column: NIHMS1835045-supplement-Supp_table_12_3.xlsx-RBM20_control-Gene
Genes (315): ABCC8, ABCG2, ACSM6, ACSS3, ACTA1, ADGRL3, AKTIP, ALDH1A2, ANTXR2, APBB2, APPL2, AQP9, ARFGEF3, ARHGAP26, ARRB1, ATAD2, ATOSA, ATP2C1, ATXN7L1, B3GALNT2, B3GALT5, BBOF1, BBX, BCL2, BEGAIN, BICD1, BLMH, BRSK1, BTBD8, BTBD9, C11orf65, C14orf132, C1QTNF7, C1orf21, C5AR1, C5orf46, C6, C6orf62, CAPN9, CARMIL1, CBFB, CC2D2A, CCDC6, CDC37L1, CDC42SE1, CDHR3, CDKL3, CDKL5, CEACAM1, CES4A, CFAP221, CFAP70, CHMP4B, CHST3, CLEC16A, CLTCL1, CNGB1, CNTFR, COL16A1, COTL1, CPEB4, CPED1, CSPG4, CUX2, DCBLD2, DIAPH1, DIP2B, DLG1, DLG5, DLGAP1, DNAI1, DOCK5, DYNC1I1, DYNC2H1, DYNC2LI1, ECE1, EIF4EBP2, ENAH, EPB41L4B, ERC2, EVA1C, EVI5, FAM117B, FAM13C, FAM161A, FAM204A, FARP1, FEZ2, FKBP5, FLNB, FMO5, FNDC3B, FOXO1, FOXO3, FRRS1, FSTL3, GABPB2, GALNT18, GALNT2, GAS7, GCNA, GDAP1L1, GEMIN8, GEN1, GJB7, GNG12, GREB1L, GRIA3, GRK3, GSDMB, GSE1, HBA1, HBA2, HBB, HBP1, HEG1, HLA-DMA, HLTF, HMGN1, HS6ST3, HSPA4L, HSPH1, HVCN1, HYAL4, ICA1L, IFT122, IGF1R, IGF2R, IGSF10, IL1R1, IL31RA, ILDR2, INPP4B, INSR, INTU, IPO11, ITPR1, JAK2, JARID2, KATNIP, KCNAB2, KCTD1, KIAA0825, KIAA1217, KLHL3, KLHL36, LDLRAD4, LIMA1, LIN7A, LMLN, LRRC1, MAFK, MAP2, MAPK4, MATN2, MB21D2, MBNL1, MBNL3, MBOAT2, MED12L, MELTF, MFSD2A, MIS18BP1, MLLT3, MNS1, MOB3B, MORN4, MRAP, MRPL33, MSH4, MT-CO3, MT-ND5, MTM1, MTURN, MTUS1, MYO18B, NAAA, NCKIPSD, NEB, NEDD4L, NEK3, NEU3, NEURL1B, NFASC, NFATC2, NNMT, NOVA1, NPHP4, NPPB, NPR3, NSF, NXPE1, OGT, OIP5, OSBPL11, OSBPL1A, OSBPL6, OSBPL9, PAG1, PAK1, PALM2AKAP2, PARP8, PCDH9, PDCD1LG2, PDCD4, PDE10A, PDE3B, PDE8B, PDLIM1, PDZD2, PEBP4, PGAP2, PHF21B, PIK3IP1, PIP4K2A, PKD2, PLCE1, PLD2, POGLUT1, PPM1B, PPM1E, PPP1R42, PPP2R3C, PPWD1, PREPL, PRKD1, PSMA1, PSME4, PTK2B, PTPN1, PWWP3B, RANBP17, RASSF4, RBKS, RBL2, RHBDL2, RHOBTB1, ROR1, RORA, RPGR, RPS6KA2, RRAS2, RTN4, SAMD12, SCGB3A2, SCRG1, SDSL, SEMA3D, SH3BP5, SH3RF3, SHC4, SHOC1, SHQ1, SLC16A9, SLC1A3, SLC22A23, SLC22A5, SLC25A27, SLC28A2, SLC43A2, SLC44A1, SLC6A6, SLC7A2, SLC7A8, SLC9C1, SMARCA2, SMC6, SOBP, SOCS1, SORT1, SOX9, SPINK1, SPOCK1, SRCIN1, SRGAP2C, SRGAP3, STX2, TAAR2, TANC2, TASP1, TBCE, TCTN1, TDRD9, TMEM71, TMTC1, TPM3, TRPC1, TTC39C, TTLL7, UACA, UCHL1, UGGT2, UNC80, URB1, USP53, USP6NL, VCL, VSTM2L, VSX1, VTCN1, VWA5B1, WASF3, WDR19, WIPF3, XPO1, XPR1, YBX3, YWHAG, ZBTB16, ZDHHC14, ZNF189, ZNF358, ZNF423, ZNF518A, ZNF827

Column: NIHMS1835045-supplement-Supp_table_12_3.xlsx-TTN_control-Gene
Genes (182): ACSS3, ACTA1, ADGRL3, AKTIP, ALDOB, AMPH, ANTXR2, APBA2, APPL2, ARFGEF3, ARHGAP26, ARRDC3, ASIP, ATAD2, ATG4A, ATOSA, ATP2C1, ATP6V1F, B3GALT5, BAIAP2, BCL2, BEGAIN, BLMH, C14orf132, C1orf21, C5AR1, C5orf46, CALD1, CBFB, CCDC6, CFAP221, CHMP4B, COTL1, CPEB4, CPED1, CREB5, DCBLD2, DHRS3, DLG1, DOCK5, DPYSL2, DYNC1I1, EEF1A1, EPB41L4B, FKBP5, FLNB, FNDC3B, FOXO3, FSIP1, GAS2L1, GPR137C, GREB1L, GRK3, GSTO1, HEG1, HMGN1, HPCAL4, HSPH1, HYAL4, IER5, IGF1R, IL31RA, ILDR2, INPP4B, INSR, JAK2, KATNIP, KCNAB2, KLHL3, KLHL36, LIN7A, LMO7, LMOD1, LONRF1, LPIN1, LRRC1, MAP2, MBNL1, MBOAT2, MFAP3, MKNK1, MRPL33, MSH4, MTM1, MTMR14, NAAA, NCKIPSD, NCR3LG1, NEURL1B, NNMT, NOVA1, NPPB, OSBPL6, P3H2, PAFAH2, PAK1, PARP8, PARVA, PDCD1LG2, PDCD4, PDE3B, PDE7A, PDE8B, PDLIM1, PDZD2, PHF21B, PIP4K2A, PKD2, PLCE1, POPDC2, PPM1B, PPM1E, PROS1, PTPN1, PTPN14, RANBP17, RASAL2, RECK, RHOBTB1, RND3, RNF146, RPGR, RPS6KA2, RRAS2, RYBP, SAMD12, SCGB3A2, SDSL, SETD6, SH3BGR, SHC4, SHQ1, SLC16A9, SLC1A3, SLC28A2, SLC43A2, SLC6A6, SLC7A8, SLITRK4, SMAD1, SMOC2, SORT1, SOS2, SPATA6L, SPINK1, SPMIP1, SPOCK1, SPRED2, SRCIN1, STAT4, SVIL, TANC2, TBCE, TDRD9, TECTA, TMTC1, TPM3, TRPC1, TTC39C, TTLL7, UBR4, UGGT2, UNC80, URB1, USP53, VCL, VWA5B1, XPO1, XPR1, YBX3, YWHAG, ZBTB16, ZDHHC14, ZMAT1, ZNF106, ZNF189, ZNF358, ZNF441, ZNF518A, ZNF727, ZNF827, ZNF90

Column: NIHMS1835045-supplement-Supp_table_45_17.xlsx-LMNA_control-Gene
Genes (84): ABCA6, ABCC4, ACACB, ACER2, ADGRB3, ADGRG6, ADGRG7, AHRR, ALOX15B, BATF3, CCND3, CD163, CEACAM4, CERS6, CHPT1, CLEC4E, COL9A2, CPM, CRYZ, CSGALNACT1, CXCR4, DCXR, DHRS9, DPYD, DTNA, ELMO1, FKBP5, FMN1, FOS, FRRS1, FYN, GAB1, GALNT2, GARNL3, GFOD1, GLDN, GOT2, HDAC9, HERPUD1, INPP4B, INSR, ISG20, MIS18BP1, MRC1, MS4A4E, NHSL1, NPPB, NR4A3, NT5DC3, OLR1, PALD1, PDE3B, PDE4D, PDGFC, PDK4, PKP2, PMS1, PRKAR2B, PRKCE, PRKCH, PSTPIP2, PTEN, RAB31, SEMA6A, SESN1, SGK1, SHARPIN, SLC1A3, SMAP2, SORT1, SPATA9, SRGAP1, SRGAP2, SRGAP2B, SSC4D, ST6GAL1, TCF12, TEX2, THRB, TSC22D3, TXNIP, ZBTB16, ZFP3, ZNF630

Column: NIHMS1835045-supplement-Supp_table_45_17.xlsx-PKP2_control-Gene
Genes (67): ABTB3, ALOX15B, AMZ1, ANKRD22, CCL3, CCL4, CCND3, CELF2, CERS6, CHPT1, CNTRL, CPA6, CPM, CSGALNACT1, CXCR4, DTNA, FAR2, FCHSD2, FKBP5, FMN1, FOS, FOSB, FRRS1, GARNL3, GLDN, GNAQ, HDAC9, HLA-DRB1, IGSF21, INSR, KLF2, KLF4, KLF6, MDM2, MITF, MRPL3, MS4A4E, MT2A, NR4A3, P2RY12, PDGFC, PDK4, PKP2, PPFIA4, PRKAR2B, PRKCH, PSTPIP2, RGS1, RPS15A, SGK1, SGMS2, SLC19A2, SLC1A3, SMAP2, SORT1, SRGAP1, SRGAP2, SRGAP2B, SYCP3, TEX14, TEX2, THRB, TSC22D3, TSHR, TXNIP, YBX3, ZBTB16

Column: NIHMS1835045-supplement-Supp_table_45_17.xlsx-PVneg_control-Gene
Genes (13): ALCAM, CCND3, CHPT1, CPM, CX3CR1, DHRS9, FRRS1, GLDN, GPNMB, INSR, RIPOR2, SDAD1, ZBTB16

Column: NIHMS1835045-supplement-Supp_table_45_17.xlsx-RBM20_control-Gene
Genes (16): ALOX15B, CPM, CSGALNACT1, FCHSD2, FKBP5, FMN1, FYN, IL1R2, INPP4B, MIEN1, NHSL1, NPPB, PLCB1, SLC1A3, SRGAP1, ZBTB16

Column: NIHMS1835045-supplement-Supp_table_45_17.xlsx-TTN_control-Gene
Genes (62): ABCC4, ABTB3, ACTA1, ADGRG6, ALOX15B, ANKRD22, ASCL2, BCDIN3D, CCND3, CEBPA, CERS6, CHPT1, CPM, CSGALNACT1, DUS4L, EFHB, ELMO1, FCHSD2, FKBP5, FMN1, FTCDNL1, FYN, GARNL3, GCLC, GLDN, HDAC9, HECTD4, HLA-DRB5, INPP4B, INSR, ITLN1, MB, MRPL23, MYL2, NHSL1, NPPB, NR2C2AP, OGFRL1, P2RY12, P2RY14, PDE4D, PDGFC, PDK4, PKP2, PRKCE, PSMA1, PSTPIP2, RPS15A, SAC3D1, SESN1, SLC1A3, SLC39A1, SORT1, SRGAP1, SRGAP2, SSC4D, SYCP3, TEX2, THRB, TXNIP, WASHC2A, ZBTB16

Column: NIHMS1835045-supplement-Supp_table_11_10.xlsx-control_LMNA-Gene
Genes (137): A2M, ACVRL1, ADAM12, ADAMTS7, AGT, APOD, AQP7, ASB10, ASB14, ATP13A2, ATP5ME, B4GALNT3, C14orf180, CACNB2, CADM3, CALCOCO2, CCDC9B, CCL2, CD6, CEACAM19, CFAP47, CIAO2A, CKM, COCH, COL6A2, CORIN, COX17, COX4I2, CRIP2, CYB561, DISC1, DNAH11, DOP1B, DPF3, DYRK3, ELF3, EMC6, ENOSF1, ENPP1, FAM107A, FAM161B, FAM219B, FAM43A, FBXW7, FGF12, FHL2, FN3K, FSD2, FYCO1, G0S2, GAS2, GGT5, GMEB1, GPT, GRK5, GRXCR2, GYS2, HARBI1, HEY2, HMOX2, HRH2, HSF1, HSPA12A, HSPB7, IDH2, IRF2, ITPRID1, JUNB, KLHL31, KY, LDAF1, LHFPL6, LPCAT4, LRP4, MAST2, MEF2C, MIX23, MYL6, NDUFA13, NFE2L3, NOTCH3, NR2F2, NUDT4, PAMR1, PDE1C, PDE6D, PDGFRB, PFKFB2, PFKM, PPARGC1B, PPP1R12B, PPP1R13L, PPP1R16A, PPP1R1C, PPP2R5C, PRELID2, PTP4A3, RASGRP3, RBFOX1, RIMS1, RNF207, RRAD, RSU1, SCN1A, SH3KBP1, SH3RF2, SLC16A7, SLC2A4, SLC41A1, SMYD1, SPHKAP, STAT3, STC1, STXBP6, SYNGR1, TBX20, TCEA3, TESC, THBS4, TIMP1, TINAGL1, TMEM116, TMEM38A, TMEM65, TOGARAM2, TPM2, TRIQK, TTC19, UBE2E1, USP39, USP43, WWOX, ZFTRAF1, ZMPSTE24, ZNF521, ZPBP, ZPR1

Column: NIHMS1835045-supplement-Supp_table_11_10.xlsx-control_PKP2-Gene
Genes (23): ADAM12, ALPK2, ASAP3, ASB10, CD6, CFAP47, FAM161B, G0S2, KLHL31, LRP4, MYL6, NRP1, PDGFRB, POR, PPARGC1B, PPP1R13L, PPP1R1C, PTP4A3, RASSF3, SPHKAP, TBX20, TMEM38A, TPM2

Column: NIHMS1835045-supplement-Supp_table_11_10.xlsx-control_PVneg-Gene
Genes (30): ADAM12, ADAM23, AGBL4, C19orf47, CD6, CEACAM19, CFAP47, CPNE5, EGFLAM, EPCAM, FAM161B, GAS2, GMEB1, GYS2, HIVEP3, HOPX, KCND3, KLHL31, LCNL1, MPP3, MYH6, OBSL1, PERM1, SHBG, SLC43A2, SPHKAP, THBS4, TOGARAM2, TPM2, ZMPSTE24

Column: NIHMS1835045-supplement-Supp_table_11_10.xlsx-control_RBM20-Gene
Genes (19): CD6, CDIN1, CFAP47, CPNE4, FAM161B, FGF12, GMEB1, GRXCR2, GYS2, NIPA2, PELI1, PPP1R1C, RALYL, SEC22A, SHBG, SLC43A2, TECRL, THBS4, ZMPSTE24

Column: NIHMS1835045-supplement-Supp_table_11_10.xlsx-control_TTN-Gene
Genes (29): ACTG1, ADAM12, CCBE1, CD6, CDIN1, CFAP47, CYC1, ELF3, FAM161B, FAM43A, GMEB1, GRK5, GYS2, KLHL31, MARVELD2, MYL6, PDGFRB, POLD2, PTP4A3, RCAN1, SHBG, SLC43A2, SLC51B, SPDYE2, STAT3, TBX20, TOGARAM2, ZMPSTE24, ZNF331
